Paper: PMC7871900
Source: Rummagene, which extracts columns of genes from supplementary tables. Genes are given as human symbols even where the study used another organism, and not in the table's order.

Column: v1.xml-Table_1-a_Genes_with_2_protein-altering_DNMs
Genes (12): FMN2, FOXJ1, LRIG1, MTOR, MUC17, PIK3CA, PLOD2, PTCH1, PTEN, SGSM3, SMARCC1, TRIM71
